Paper: PMC6756115
Source: Rummagene, which extracts columns of genes from supplementary tables. Genes are given as human symbols even where the study used another organism, and not in the table's order.

Column: 41388_2019_Article_900.nxml--Target
Caption: Detailed protocol was described previously [1**2**]  Antibodies Used in Immunoblotting studiesKITKITY703NFKBIANFKBIBRELAPARP1HSPA1ACDKN1ALMNB1GAPDHACTINSecondary Ab: anti-rabbit IgG (H + L)Secondary Ab: anti-mouse IgG (H + L)Secondary Ab: anti-goat IgG (H + L)
Genes (9): RELA, KIT, GAPDH, NFKBIA, PARP1, CDKN1A, NFKBIB, LMNB1, HSPA1A
